Paper: PMC5610173
Gene lists read by software from the paper's tables and supplementary files (Rummagene). Names were converted to human gene symbols, whatever the organism studied; row order is not kept.

Column: main.nxml--Unnamed_0
Caption: **Table 6**  Data from Experiment 3. The distribution of words recalled by serial position (SP) and output position for both the Free Recall Group and the Serial Recall Group1Serial PositionFree Recall groupSP1SP2SP3SP4SP5SP6TotalSerial Recall group
Genes (6): SP1, SP2, SP3, SP4, SP5, SP6
